Gene lists read by software from the paper's tables and supplementary files (Rummagene). Names were converted to human gene symbols, whatever the organism studied; row order is not kept.

Genes (1314): RNASEH2A NKRF CPSF4 NOL7 DAZAP1 ADAT1 DNAJC21 CHTOP CASK AEN ZFP36L2 MEX3B EIF2B1 PRPF38B SNRNP40 ALYREF NARS2 MBNL1 SYF2 RNF113A TRIOBP SMG9 CPSF6 EIF4G1 SNUPN IMP4 ZCCHC17 EXOSC9 PHF5A CDH2 EIF3K KAT8 ATXN1 PIH1D1 RPS26 TRMT10C EIF1AD DNTTIP2 NELFE TRIM21 TDRKH CNBP SF3A2 POLR2A LARS1 NUDT16L1 PURA SRSF4 GNL3L REPIN1 CMTR2 CAPRIN1 ZCRB1 SMG8 RBFOX3 RPS13 PIK3R1 CSDC2 USB1 PPP1R8 UPF3B SREK1 GABBR2 KHDRBS3 ALKBH1 GRIN2B WTAP POP5 PEG10 RNH1 FRG1 IPO4 PRPF4 SRBD1 CWC25 PUS7L YBX1 NOP56 DYNLL1 NOC2L LIN28B SMAD4 SNW1 ZC3H13 TSLIG3C DDX54 EEFSEC EEF2K SF3B2 RPP21 MVP SRSF9 SLU7 RTCA FASTK SKIC8 TFAM GEMIN5 MOV10 PRDX6 INTS5 FTSJ1 DDX18 NSUN4 MSI1 GTPBP10 EIF1B ESYT1 IPO13 NHP2 POP7 RBM39 YIPF7 METTL25B PPIG NUDT21 SRSF5 PIN4 TUT4 PTRH1 SRSF8 EEF1E1 CNOT6L LUC7L3 RANBP17 MYEF2 SMN1 DDX27 NOL12 GATC SEPSECS RBM8A SF3B3 SRRM1 PARK7 PUM2 HBS1L ELAVL1 DDX28 SPATS2 HSPA8 ELAVL2 SUZ12 DNMT3B TARS3 EIF3E PAN2 RBM28 ZC3HAV1 STAU1 FAM120B PUSL1 SLC4A1AP RRAGC RBM5 MIF4GD DCPS RBM47 BZW1 PPP1R9B NOL6 SART3 MKRN2 TRMT11 NCDN CNOT7 UTP14A PABPC1 EIF5A2 NPM2 YARS2 ILF2 PTBP1 SYNCRIP PRMT7 LSM3 TRMT6 EIF3B DDX4 NYNRIN PQBP1 SNRNP27 HNRNPA0 EXOSC1 DHX35 RAD17 PCF11 U2AF1L4 IPO5 HIGD2A AIMP2 RTF1 REXO1 AKAP17A PNRC2 ZNF326 AGO3 SCNM1 PAPOLA SAP18 KARS1 GAPDH RBM6 TRIT1 CPSF2 PDE12 NTNG1 AFF4 PRPF6 SRA1 DDX51 TNPO1 MTPAP ADARB2 TYW1 CASC3 TSR3 XRN1 CWC22 GABRG2 WARS1 TRUB1 DDX1 PAN3 SUPV3L1 UTP18 NARS1 RPF1 SNRPE SF3B1 RSRC1 ERI1 BCAS2 PPARGC1B DDX41 AGFG1 PRCC SLC25A32 BOP1 RBM17 SMG5 DIS3L EWSR1 GNL1 BACC1 RNGTT RBM23 RNMT NUCLEOLIN POLR2D SMAD2 NIP7 NUTM1 EIF5 DRG2 EIF1 ANK3 EED TRUB2 DIS3 DNAJC17 WRAP53 ZNF622 EIF2S2 EXOSC6 ELAC1 SETX EIF2AK1 LARP4 GTF2F2 NOL9 EIF4B ZMAT2 ZMAT5 UTP15 DHX36 ZNF239 TNRC6A YARS1 PRPF8 PABPN1 THUMPD3 DUS1L GTPBP3 R3HCC1L EIF4G2 PCBP3 POLDIP3 URM1 ASH1L GRIK2 QTRT1 REST ZCCHC3 EIF2AK3 TDRD7 IPO8 HELZ2 ABHD14B EIF3D TENT5A KPNB1 ESS2 NUP153 TSR1 DHX15 DHX33 ZCCHC8 DHX29 RBMX SON SNRNP25 UBTF SSB ESF1 ZC3H14 IGHMBP2 MAPK4 PA2G4 AKAP1 CADM3 FTSJ3 RTCB RBM33 NUDT16 EFTUD2 EIF2A EIF6 SNRPA1 RPUSD1 XPO1 NSUN2 TARS2 EIF2AK4 IGF2BP2 RBM12B CPSF7 FARS2 PPIH FARSA ATXN2 RBM3 CNOT11 RPP38 SRSF2 EPB41 SCAF8 ZMAT3 EFNA5 POLR2L WDR77 LUC7L APEX1 CELF1 NOP9 SART1 SNRPB ABCF1 ZNF768 EIF5B SRPK2 MEPCE ABT1 EIF3M RNASET2 RANBP6 XRN2 REXO2 TRPT1 SMAD9 BAZ2B SMAD1 ACO1 LARP4B RAE1 RBMS1 DIS3L2 NSRP1 UTP6 PSMA6 CD2BP2 SMN2 FMR1 SRSF7 ERAL1 ZNFX1 CCNT2 IREB2 SF3A3 WDR33 AFF2 TENT4B CSDE1 DALRD3 HNRNPUL2 NUFIP2 SRP9 JAKMIP1 EPRS1 MSI2 DYRK1A SERBP1 GEMIN8 EIF1AX ADAT2 BUD31 LRRFIP2 ZNF638 TARS1 NOA1 ATP2B1 SRSF3 KHDRBS1 SRSF11 UPF1 TRMT10B WBP11 DDX25 METTL2A PPP2CA CNOT1 EDC3 ZC3H18 TSEN15 AHNAK EIF4E3 RAVER1 SAMHD1 PABPC3 PARN DHX57 KCNMA1 IARS2 COG8 TCERG1 HNRNPR PLRG1 PSTK CPEB2 DDX56 LSM1 DDX39A EEF1B2 LRRFIP1 XPOT SMNDC1 FASTKD4 RPUSD2 ANKHD1 XPO6 DHX34 IFIT5 ELAVL3 LONP1 HDLBP CSTF2T NOVA2 PUS7 RBM15B FASTKD1 PABPC1L2B IGF2BP1 RP9 MEX3C NSUN6 ZNF106 DEK UTP23 EEF1D LAS1L ZC3H7A TYW3 CDK5RAP1 TOE1 DENR DHX30 METTL1 FDXACB1 ENOX1 NANOS3 PNPT1 BARD1 MTG1 BMS1 SCAF11 PLD6 PARP1 PRPF3 NPM1 TRMT2B ZC3HC1 NSA2 CLK3 THRAP3 MUTYH PRKDC DDX21 CRYZ JMJD6 ELAVL4 SLTM DHX37 TNRC6C GEMIN6 SUPT4H1 PSIP1 MPHOSPH6 DCAF13 NOL8 MECP2 PAIP2 PPIL3 SRP19 PRPF19 ACIN1 LRRC47 MARS2 EEF1G CDK9 DARS2 CAPRIN2 EIF4A1 PURB GEMIN2 RPP14 GNL3 FUBP1 RBBP6 UBAP2L RBPMS NOLC1 LSM14A DUS2 METTL3 SNIP1 CWF19L1 DIMT1 SUGP1 YTHDF1 TSLIG1 HNRNPC NONO COG5 AGRN CLASP1 PDCD4 GPKOW DUS3L RBPMS2 TNPO2 INTS9 FTO MRM1 TFIP11 C1orf122 CNOT6 ILF3 TEFM PUS3 RBM26 EXO1 EXOSC5 DDX55 ENDOV METTL5 SAFB2 NFX1 GEMIN7 SF3B4 ALG11 RBM38 DARS1 TST TRIM71 CLNS1A GNL2 SNURF SRP14 RAVER2 HNRNPL PPP1R10 KHDC1 SNRPD2 PAIP2B PINX1 NPM3 NAF1 YRDC DDX39B SF1 GPATCH1 WDR5 UBL5 ZCCHC2 POLR2E EEF1A1 TSFM WDR12 C14orf119 MTRF1L RBM4B SNRNP200 CCAR1 ANKRD17 MAPK9 GEMIN4 CIRBP PPIL6 SIDT2 HNRNPK THOC1 TDRD6 TTF2 IPO7 RBM4 POLR2G R3HDM1 CAMK2G HNRNPAB SRRM3 NOP2 FIP1L1 CARHSP1 KDM1A FAM120A EXOSC3 UBA1 HNRNPD SYMPK UTP20 ISG20 PABPC1L2A HNRNPA3 BICC1 MAK16 INTS8 EIF4A3 GRIN1 NANOS1 SRSF1 ZC3H8 XPO5 KYAT3 RBM10 ATP5MF KHSRP RBMXL1 ANGEL1 RARS2 POLR2F HNRNPA1 ZNF385A TRA2A DDX5 POLR2J3 PTGES3L-AARSD1 GPATCH4 MAGOH EIF2AK2 AHNAK2 TMBIM6 KHDC1L GTPBP4 ZNHIT6 STRBP WDR3 NOB1 ZCCHC7 PUS1 PRKRIP1 TPR LARP1 NOP10 TRDMT1 PATL1 INTS7 MPHOSPH10 NCBP1 EIF3CL CTNNBL1 TRMT61A ANGEL2 PPP1R13L EIF3G MAGOHB EIF2B5 PELO NEO1 YTHDF2 METTL4 RRBP1 HNRNPH2 SETD7 NOP16 EBNA1BP2 UNKL UPF2 CTIF IARS1 KCNJ6 PRPF39 HNRNPH3 EARS2 RPP30 FMC1-LUC7L2 AGO4 FCF1 AGO1 CDK13 UTP3 GTPBP1 LCMT2 ETF1 MTHFSD YTHDC2 RPP25L CPSF3 DGCR8 HARS2 EIF2S3 DHX38 MTIF2 TSEN34 SNRPN RC3H2 MSL3 LARS2 ZNF747 PHAX HSPA1A DDX3X HABP4 POP1 RNASEH2B DDX19B CPEB1 UHMK1 RBM24 ZNF830 BAZ2A TYW2 ZC3H3 RIOK3 HENMT1 ZFP36L1 FXR2 ZC3H10 WARS2 NOVA1 THOC7 AKAP8 THUMPD1 HNRNPM YTHDF3 ZNF579 G3BP2 TIAL1 SNRPC NOP14 GTF3A INTS6 ZRANB2 MAP4 DDX19A CCAR2 EIF1AY WDR4 SREK1IP1 DDX20 RNASEH1 ANAPC16 RPP40 METTL2B CTU1 SLIRP TNRC6B CWC27 MCTS1 CENPL KHDRBS2 PAPOLG TARDBP RAP1GAP SNRNP48 TSNAX PRKRA ARL6IP4 ERN1 CNOT8 APTX IGF2BP3 PDCD7 MTRF1 SNRPB2 DCP1B PRDX1 API5 NOL3 SETD1B FAU TAF9 RBMS2 DHX40 THOC5 CARS2 R3HCC1 NOM1 ARMC6 SAFB EXOSC10 EZH2 CARS1 CELF3 IMP3 CARF GLE1 UBOX5 RBMX2 PRKCZ RBM48 SLC38A2 SOX7 HNRNPH1 TIA1 DDX59 HNRNPA1L2 PNN DHX32 RBM20 EPB41L3 LARP7 CWC15 PUM1 CNOT2 DDX31 ECD NSUN3 DDX6 THG1L HTATSF1 SRRM4 TAF15 RBFOX2 VARS2 HARS1 MBNL2 PTRH2 GTPBP2 PPIE GTF2F1 EIF3I C1D NMD3 RBM34 DNMT1 APLP2 AFF3 SMAD3 DDX23 SWT1 DCP2 SRRT SRP68 CACTIN RRS1 SCAF1 TRMT1L ZC3HAV1L RNPC3 ZC3H4 CELF4 TRMT5 POLR2B SNRNP70 UTP14C TXNL4B POLR3K MATR3 GYS1 DXO TRNAU1AP CELF5 DZIP1 CDK12 EIF4E NXT2 EEF1A2 RO60 PTCD1 ENOX2 PLCB4 ZCCHC14 EIF4A2 NOL10 DAP3 ZC3H12C PRX METTL14 RBM25 EIF4G3 BCLAF1 ADARB1 HNRNPU ZNF346 DUSP11 FBL N4BP1 PPIL4 TRMT44 RBM45 CANX ZC3H11A SGSM2 PRIM1 XRCC6 EPB41L1 ZGPAT ZCCHC9 C1QBP TUT1 MEX3D POP4 PPARGC1A RNASEH2C YTHDC1 BYSL RAN ENDOG QRSL1 BRIX1 CLP1 SNRPD3 TRMT13 CPEB4 CCDC86 DDX3Y PURG TRIM25 CDC40 ZC3H6 TSLIG3B KRR1 U2AF2 GAR1 AAR2 ALKBH8 HNRNPA2B1 IWS1 WDR46 SRRM2 LSM14B TFB1M FXR1 AARS2 SUB1 SMAD7 PPRC1 ZFR2 TARBP2 DRG1 DHX8 CLK1 RIOK1 TRNT1 USP10 AARS1 DCP1A CFAP68 GSPT2 RANBP2 INTS3 DZIP3 DYNC1H1 RC3H1 TRMT10A EIF4E2 TRA2B METTL25 FASTKD2 IPO11 EPB41L2 DKC1 PSMA1 RRP1B G3BP1 STAU2 RPP25 ISG20L2 TXNL4A NAT10 SF3B5 WBP4 SNRPG UNK SSU72 GPHN ERI2 FASTKD5 PNO1 CMTR1 SIRAL1 ZBED6 RBFOX1 FASTKD3 UBAP2 DNAAF2 KCNQ2 MRTO4 TDRD3 PPP2R1A WDR83 SUGP2 EIF5A BCDIN3D RPUSD3 TSR2 SMAD5 ZC3H15 ATP5MF-PTCD1 ZRSR2 SETD1A SCAF4 RBM12 CHERP GRWD1 RBM22 FUS LUC7L2 EIF4H BRCA1 PIWIL2 IVNS1ABP SMG7 ZC3H12B PABPC5 ATXN2L MTIF3 DDX52 CWF19L2 YBX3 RBM19 BZW2 DDX49 INTS12 SMG6 SECISBP2 HILPDA PRMT5 UPK3BL1 PTBP3 ASCC1 QKI TSLIG3A CNP CPNE1 TSN XPO7 AZGP1 PHRF1 TARBP1 IPO9 SLBP GUF1 TBL3 NUFIP1 CCDC59 SRSF10 ITGA1 CNOT3 TGS1 U2SURP AFF1 USP4 WDR43 TUFM DICER1 GRSF1 PPAN REXO4 EIF3J RBM7 MTFMT LSM11 DDX10 DUS4L PRPF40A CSTF2 SARS2 RBM14-RBM4 ABCE1 MAZ URB2 INTS10 PTCD3 MEX3A PUF60 PTBP2 MAEL NOC4L MTREX RIGI ALKBH5 AIMP1 SURF6 EIF2B4 ZC3H7B TRMT1 RPUSD4 ZNF473 UCHL5 NUP98 CNOT4 POLR1G SNRPA UPF3A MKRN1 SRP54 PRPF31 TOP1 RBM41 FBXO17 NUTF2 SLC38A6 DAB1 BUD13 SFSWAP POLR2C THAP2 RBM18 SRP72 HNRNPF RALY COIL GSPT1 EXOG TRMT112 FUBP3 ISY1-RAB43 LSM5 POLR2K TRMT2A SAMD4A ZFR PARS2 TCOF1 NXF1 FAM120C SARNP INTS4 LSM10 SECISBP2L ZBTB7A EXOSC4 RUVBL2 EXOSC7 EEF2 XPO4 RBM11 PPWD1 HNRNPDL DDX17 PRP4K KHNYN RBMS3 CCNT1 EIF3A TIPARP SUPT6H LARP6 TERF2IP HEXIM1 SFPQ EMG1 CLASRP GCFC2 STX2 RPF2 EXOSC8 RBM14 ISY1 SRSF6 DDX50 TENT2 PPIL1 PCBP4 NOL11 CLK2 NAA38 LARP1B CSTF3 AKAP8L SAMD4B AUH SKIC2 FARSB RBM27 FYTTD1 RNASEK METTL16 PPP4R2 LSG1 PCBP1 DHX9 USP49 SPATS2L DHX16 ERI3 PRPF38A ZNF598 HELZ PAIP1 CPEB3 RNPS1 ELAC2 PRORP ANKHD1-EIF4EBP3 TSEN2 RARS1 HEXIM2 EIF2B2 NUP42 LSM4 MTO1 LRPPRC RBM15 NXT1 STRAP KIN R3HDM2 SHQ1 GFM2 EIF3H PRPF18 ADAR PCBP2 PTGES3L THUMPD2 NGDN DBR1 EIF3L PTRHD1 SRPK1 SMG1 CLSTN1 TNPO3 TFB2M EIF3C MRPL49 CTU2 YJU2B PABPC4 THOC2 DNAJC8 IK SND1 RAMAC PTGES3 CADM1 AGO2 POLRMT PRR3 TSEN54 CLK4 NSUN5 GPATCH8 RBM42 EIF4ENIF1 SBDS PTCD2 DDX24 CALR HNRNPLL URB1 SPEN SRSF12 TUT7 CELF2 ZFC3H1 NOC3L TENT4A ATXN1L SF3A1 GFM1 EXOSC2 NOP58 PPAN-P2RY11 HNRNPUL1 ARB2A DROSHA POLR1E RALYL INTS1 CRNKL1 HSPA1B EIF2B3 HINT3 CNOT10 AARSD1 MFAP1 SNRNP35 PRPF40B CEBPZ NCBP2 ABCB9 MRRF EIF2D THOC3 DDX46 PSPC1 TRMU TRMT61B WDR36 DDX42 TYW5
Column: 41467_2025_67633_MOESM3_ESM.xlsx-RBP-HEK293T-gene-id; 41467_2025_67633_MOESM3_ESM.xlsx-RBP-HEK293T-sgRNA-Gene; 41467_2025_67633_MOESM6_ESM.xlsx-HEK293T_RBP_screen-gene

Genes (1294): PPIL3 SRPK2 EIF3K GTF3A DARS2 MTRF1 ZC3HC1 CRNKL1 DBR1 HEXIM1 NELFE ESYT1 LIN28B EZH2 EPB41L1 IMP4 INTS5 GRIN2B BICC1 CTU2 CWC25 MAGOH DDX21 SGSM2 U2AF2 PTCD2 SREK1IP1 REXO2 PSMA6 RNGTT CLP1 PA2G4 NTNG1 MAPK9 RRBP1 TUT4 SUPV3L1 ZMAT5 RBMX2 DDX5 ANKHD1 RTCA TSR3 TRA2B ZC3H18 EIF2B2 SECISBP2 CWC22 DUS4L DCPS RBM25 UCHL5 UTP14C SNRNP70 PINX1 RNASEK TSLIG3A METTL2A RRAGC AKAP8L UNKL NONO DHX36 HNRNPA3 SRSF2 PRKCZ FASTK NUDT16L1 KHSRP AFF1 AFF4 ESF1 SNRNP48 NIP7 SRSF8 LUC7L3 PURB ZC3H3 DZIP1 LSM3 POLR2L DAP3 FYTTD1 NYNRIN WRAP53 TSEN15 LSM10 PPARGC1B THG1L LRRC47 GAPDH ELAVL2 CLK4 RBM38 MARS2 APEX1 ZNF385A GEMIN5 NXT2 DZIP3 CPEB4 EIF3A THUMPD2 CDK9 EIF5B SNUPN TAF15 CCNT2 NUDT16 UTP18 GTF2F1 CIRBP PAIP2B DDX17 LSM1 SNRPD2 CHTOP JAKMIP1 POLR2H RBMXL1 SRRM3 VARS2 TDRD7 EIF2B1 BAZ2A UTP20 DGCR8 UPK3BL1 TNPO1 URM1 SSU72 TFB1M UBOX5 WDR77 PRPF31 ECD NANOS3 GPATCH1 CDK13 SRSF7 NOL6 RBM20 RPS26 CPSF2 EIF1B SKIC2 PHF5A NARS1 PCF11 NOP9 RBM11 SUPT4H1 METTL25B PPARGC1A EXO1 UPF3A RUVBL1 USB1 DDX23 DNAAF2 LARP4B RPP25L DDX39B YARS2 LSM5 ALYREF HEXIM2 DYNC1H1 ZNF579 PPIE WDR46 INTS8 PRPF19 RAVER2 FTSJ3 SMG1 SYNCRIP PRX NANOS1 STRAP RNH1 CLNS1A PNO1 UBAP2L LAS1L SRP19 RNF113A NCBP2 YRDC AARS2 EXOSC10 POLR2A AKAP1 CWF19L2 UTP23 LSM11 CPSF1 WDR3 FARS2 SPATS2 DUSP11 ZC3HAV1L STAU2 PABPC5 CARHSP1 TYW1 ARB2A SPEN CAPRIN2 TRMT6 UBL5 LARP1B SUB1 TIAL1 AKAP17A METTL25 DIS3L CTIF ZC3H10 IPO5 ERI1 APTX RBFOX2 DDX39A CELF5 WDR83 SAFB YTHDC2 PIH1D1 SF3B5 DRG1 CTU1 GNL1 SARNP SAMHD1 IPO4 RANBP17 HSPA1A STRBP CWC27 TFB2M ISY1 PRPF6 FAM120C PPIL1 ZC3H8 SART3 N4BP1 SBDS ABCF1 RIOK1 NKRF PAIP2 SMAD5 DYRK1A URB1 CNOT2 TSNAX ATXN1 HNRNPF EBNA1BP2 RAD17 PRKRIP1 INTS7 MRPL49 PPAN PNPT1 RPP30 NUDT21 RBM27 EIF2AK2 LUC7L2 CSDC2 POLR1G C1QBP TRMT10B CDK12 ZC3HAV1 ATXN2L FARSA RBM7 HNRNPH3 SLBP ZNF239 RNPC3 RC3H1 EIF4G2 ZBTB7A SRP72 AUH PTBP1 RANBP2 UBA1 CPSF6 COG5 MAZ GUF1 AGO3 ITGA1 PARN DRG2 SYMPK C14orf119 TSR1 SND1 TRIOBP GRWD1 EIF2AK3 KDM1A EIF4E YJU2B AGO2 RPUSD2 RTCB SUPT6H NOP14 LSM4 DDX51 SRRM4 EXOSC6 PABPC3 CANX REXO1 DDX20 EIF5 BARD1 CNOT11 THOC7 TOE1 SOX7 SF1 NOP56 ZFP36L2 ELAVL4 SMAD3 NPM3 PTGES3 HNRNPA1L2 NPM2 RNMT PIN4 FXR1 CMTR1 DDX4 RBMS1 CCDC59 PEG10 ACO1 KHDRBS1 ALG11 RBM10 PHRF1 DDX27 NOC4L ZNF830 SLC38A6 PSPC1 ZNF106 TENT4B API5 PELO ADARB1 CELF2 DIS3 PCBP3 NMD3 WARS2 LCMT2 GNL3 RNASET2 PPP1R8 KCNQ2 NSUN3 SMN1 ATXN1L RPUSD1 SRSF4 TEFM ATP5MF-PTCD1 R3HDM1 TAF9 EFTUD2 KRR1 PRPF40B MTPAP NUFIP2 ZFYVE19 METTL2B ISG20L2 RBM14 SRSF12 NOLC1 G3BP2 MEX3A KHDRBS3 PRPF38A RBM4B RBPMS PPAN-P2RY11 IGF2BP1 TRMT5 FTSJ1 SON SNRPB FAU NOL9 ARMC6 NSUN4 PDCD7 MUTYH HSPA1B MECP2 NEO1 EEF2 RBFOX3 PHAX PPP4R2 PRKDC CNOT1 RBM48 SF3A3 RBM3 MPHOSPH10 XRN2 RBM33 FASTKD3 HNRNPM AAR2 SCAF8 EXOSC1 TARS1 CACTIN RANBP6 MTG1 MRTO4 ZFR NOL12 SRP68 BRIX1 GPATCH8 RPP14 TSLIG1 SETD7 FAM120B AARSD1 SNRPN EIF2AK4 ADARB2 TOP1 ATXN2 ELAC2 EIF3G FRG1 EIF3I EEF1A2 TUT7 ZFC3H1 SKIC8 RO60 RBMS2 FUS ZC3H4 CLK3 PIWIL2 CCAR2 PURG ZRANB2 SF3A2 SUPT5H FMR1 ASH1L POLRMT TSN SRSF9 RIOK3 PDCD4 XPO6 MEPCE DDX6 BUD13 ZC3H12B SRPK1 DAZAP1 EIF4A2 LARS2 SMG5 REPIN1 FXR2 PPWD1 PSIP1 DICER1 NUFIP1 POLR2J3 RBM15 DDX46 MOV10 GCFC2 GNL3L CPEB1 SMN2 TYW2 LARP1 EIF1AY NAF1 SMNDC1 GRSF1 NPM1 EEF1A1 DHX8 MAP4 DYNLL1 DHX37 NSUN5 ZNF622 SRSF5 TDRKH WDR5 PRPF3 TRIT1 ABHD14B MAK16 MTHFSD CSTF2T MBNL2 MPHOSPH6 XPO1 CLASP1 SIRAL1 PRR3 FASTKD2 SNRPA1 NOA1 HENMT1 EIF4H DROSHA ANGEL2 GRIK2 ZNF598 TYW5 ZMAT2 MTIF3 RP9 DENR TIA1 EEF1D SLIRP NOC3L DDX49 WBP11 ANAPC16 KAT8 CCDC86 EIF3B TRA2A FMC1-LUC7L2 RNASEH2B TNRC6B MKRN1 RBFOX1 ZNF326 KHDC1L CLK2 XPO5 EXOSC4 METTL5 DHX34 ZNF768 EIF4A1 PPP1R9B PCBP2 CDK5RAP1 GEMIN6 RNASEH2C MCTS1 WBP4 RBMS3 NAT10 R3HDM2 TRIM21 ALKBH8 BRCA1 FAM120A ZCCHC3 COIL GEMIN4 RBM12B RBPMS2 DDX19B CLK1 MAEL PPP1R13L TFIP11 DDX28 GRIN1 PRP4K SNRNP25 SRRM1 ABT1 YTHDF2 PABPC1L2B EIF4B HTATSF1 RAN GATC EIF3M PTCD1 MTFMT RBM28 TRMT2B KCNMA1 AFF2 SRP14 RBM6 SRSF3 TRMT61A GEMIN8 SF3B4 CWC15 GPHN IGHMBP2 GTPBP10 NOP2 TSFM ZCCHC7 AZGP1 CADM1 ZRSR2 MAPK4 PPP2CA SMAD1 EIF2A DDX3Y PIK3R1 QRSL1 SNURF POLR2E ENOX1 TDRD6 HNRNPH2 EIF4E2 EEF1G GTPBP2 TNRC6C SRA1 HELZ PPIH CPSF7 EXOSC7 IMP3 SMG9 EIF2D DDX25 LSG1 RAE1 WARS1 RBM24 FASTKD1 CNBP AGO1 EXOG UTP15 TENT4A ZC3H11A CARS1 SNRPC GEMIN2 DALRD3 ANKHD1-EIF4EBP3 INTS4 ATP2B1 SNRNP27 ASCC1 RBM34 UBAP2 SNRNP40 EIF3J SNRNP35 DDX54 TRMT1 ALKBH5 ILF3 RAMAC FDXACB1 EPB41 POLR2G DNTTIP2 MEX3D POLR1E HNRNPD SCNM1 RBM42 TRNAU1AP EXOSC8 BZW2 YTHDF1 DHX38 EPRS1 CRYZ DHX15 NOL8 THOC2 CCNT1 LUC7L FIP1L1 TDRD3 EFNA5 SCAF4 CSTF3 PRPF38B TGS1 CASC3 ZNF346 ESS2 PTGES3L-AARSD1 RSRC1 HINT3 WDR4 CARS2 CELF3 IPO8 NSA2 AKAP8 REST CLASRP RBM4 ERI3 TRMT112 CNOT4 BAZ2B INTS10 HBS1L DDX10 EIF4E3 EIF4ENIF1 ZCCHC9 USP4 TFAM MTREX ADAT1 RBM14-RBM4 BACC1 LARS1 PLD6 KIN SMG6 EIF1AX MBNL1 ZCRB1 CMTR2 SETD1A PABPC1L2A TSLIG3C PUS3 YTHDC1 TRMT1L SF3B1 C1orf122 SSB CNOT8 EEF2K PARS2 HNRNPA1 TNRC6A NARS2 ERN1 MSI2 GABBR2 LSM2 DUS1L MKRN2 TARBP2 AIMP1 TRNT1 FASTKD5 SNRNP200 RBM17 EIF2S2 ANGEL1 NAA38 RBM12 RNASEH2A ZC3H14 DHX57 GYS1 AGO4 PARP1 RRP1B EED DDX55 SMAD7 TRMU IFIT5 URB2 REXO4 GEMIN7 HNRNPR GTPBP1 PPP2R1A PPIG POLR2F SNRPA COG8 MEX3B RAP1GAP RNPS1 SRSF6 INTS12 SFPQ TBL3 ERAL1 SNW1 PRPF18 RUVBL2 RALY USP10 NSUN6 WDR12 TTF2 CPSF4 SAP18 SRP54 JMJD6 ZBED6 PTBP3 ABCB9 PUS1 TRMT11 DCP2 GTPBP3 SMAD2 EIF4A3 GFM2 DHX33 DDX31 POLDIP3 PSTK AIMP2 RPP21 RPP38 DAB1 GAR1 POLR3K SART1 RPP40 ZNF747 DDX50 HILPDA AHNAK2 DDX42 ADAT2 DHX9 AGRN APLP2 DDX41 TCERG1 NUTF2 HABP4 DHX30 EIF3D CASK ALKBH1 PRMT7 TRIM25 ZC3H15 SETD1B DHX40 TRMT2A IPO9 RBBP6 AEN LSM14B DNAJC17 FUBP3 U2SURP ZGPAT CSDE1 RALYL NOP16 HNRNPC RBM41 DCAF13 ZMAT3 NXT1 SNIP1 HSPA8 EIF6 POP7 PUM1 ENDOV PRDX6 RPF2 HNRNPH1 TIPARP BCLAF1 PARK7 DUS2 CWF19L1 MATR3 EXOSC3 SFSWAP FTO TMBIM6 BCDIN3D RNASEH1 EEF1E1 BUD31 PAN2 PTRH1 DXO GABRG2 HNRNPDL RBM39 RARS2 PAPOLG R3HCC1L R3HCC1 WTAP ABCE1 SRRM2 RBM5 CDH2 ELAVL3 TNPO3 PNRC2 SLC4A1AP RARS1 ZCCHC14 RBM26 CNOT7 ETF1 ATP5MF CNOT10 DDX19A IGF2BP2 PURA PAN3 EIF1AD MTIF2 TRMT61B EPB41L2 PRKRA RPF1 NOP10 TRPT1 PUSL1 EMG1 THUMPD1 EIF1 SLC25A32 IWS1 EIF5A KHDRBS2 KHNYN CPEB3 HDLBP PABPC1 TENT2 XPO4 ZNFX1 ISY1-RAB43 LRRFIP1 LARP6 SMG7 PRMT5 LSM14A SLC38A2 PABPC4 RPUSD4 LARP4 BCAS2 TENT5A PABPN1 PLCB4 NUP42 GSPT1 DHX29 YBX1 CPSF3 DDX52 TXNL4A POLR2C ELAC1 METTL3 TERF2IP ISG20 CD2BP2 TSEN2 DNAJC8 IVNS1ABP EIF3L NOB1 YTHDF3 MRRF EDC3 EXOSC5 DUS3L GTF2F2 TARDBP EIF3CL NHP2 CNP MEX3C SYF2 CCAR1 TARS3 WDR43 HNRNPA2B1 ZNF638 RBM23 PTRHD1 UPF1 METTL4 ACIN1 AGFG1 MSI1 SUZ12 LRRFIP2 U2AF1L4 PRPF4 UPF2 NCDN PDE12 SETX IPO7 TRMT44 PTCD3 HNRNPLL TSEN34 XAB2 UBTF POP5 INTS3 SUGP1 DCP1A SF3B2 ARL6IP4 ZFP36L1 SREK1 THOC3 NUP98 EIF3E XRN1 GPATCH4 PRCC RPUSD3 SHQ1 ZC3H6 UHMK1 INTS1 TRMT13 PCBP4 XPO7 RBM18 TPR BZW1 RPP25 TXNL4B NUP153 TNPO2 PTBP2 POP1 EIF3H EXOSC2 KPNB1 IARS1 PPIL4 GPKOW SRFBP1 SRBD1 ADAR NOL7 DHX16 NOVA1 TST EIF3C SCAF11 NOC2L DHX32 NCBP1 EIF4G1 RIGI ANK3 EWSR1 SARS2 METTL1 ANKRD17 SF3A1 ZCCHC8 EIF5A2 NOL11 CENPL SPATS2L RAVER1 TARBP1 CPEB2 RTF1 PRPF39 KCNJ6 LARP7 SAMD4B PRPF40A PUS7 NUCLEOLIN EEF1B2 PRORP LRPPRC SRRT INTS9 RBM47 NSUN2 HNRNPAB SCAF1 CAPRIN1 STAU1 DNAJC21 TRMT10A SNRPB2 TRUB1 ZCCHC17 MTRF1L XPOT TRDMT1 USP49 PPIL6 EPB41L3 ZC3H7B METTL14 TCOF1 SNRPD3 NOM1 ZC3H7A HARS1 IREB2 THUMPD3 HNRNPK MFAP1 IGF2BP3 DDX1 SNRPG INTS6 MIF4GD HELZ2 THAP2 CAMK2G KHDC1 SWT1 CNOT6L CHERP TSEN54 STX2 NOL3 CNOT6 MRM1 IK UNK CLSTN1 PUM2 HNRNPU CADM3 HIGD2A GTPBP4 C1D CNOT3 DARS1 UPF3B AFF3 FBXO17 SRSF1 NFX1 TSR2 EARS2 NOVA2 CTNNBL1 EIF4G3 CARF PAIP1 EIF2S3 HNRNPA0 DDX59 GFM1 EIF2B4 THOC5 YIPF7 PTRH2 SLTM PUS7L BYSL ZC3H13 DEK LONP1 SUGP2 POLR2K SMAD4 SRSF11 QTRT1 SRP9 CSTF2 NGDN SMAD9 DIS3L2 DHX35 SAFB2 SECISBP2L HNRNPUL2 MAGOHB ENOX2 DDX24 YARS1 SLU7 PCBP1 MVP NOL10 PPRC1 SIDT2 EIF2AK1 DCP1B DNMT3B RRS1 PRDX1 SMG8 ZC3H12C GSPT2 TARS2 FASTKD4 PNN SAMD4A HNRNPL RBM45 DDX3X TRMT10C PUF60 RBM19 SRSF10 TUT1 ZNF473 ILF2 ZFR2 PATL1 RC3H2 SERBP1 KARS1 RBM22 TRUB2 METTL16 WDR36 TSLIG3B NOP58 PQBP1 IPO11 CFAP68 TYW3 DNMT1 HNRNPUL1 IARS2 SNRPF FUBP1 ELAVL1 AHNAK ERI2 EXOSC9 QKI MYEF2 RBM15B PPP1R10 TUFM RBMX NXF1 G3BP1 ENDOG THOC1 XRCC6 SF3B3 PAPOLA PSMA1 SEPSECS ZCCHC2 CELF1 PTGES3L CELF4 THRAP3 TRIM71 LSM7 YBX3 KYAT3 CALR CEBPZ CPNE1 POP4 EEFSEC HARS2 BOP1 MTO1 NUTM1 MSL3
Column: 41467_2025_67633_MOESM3_ESM.xlsx-RBP-iPS-gene-id; 41467_2025_67633_MOESM3_ESM.xlsx-RBP-iPS-sgRNA-Gene; 41467_2025_67633_MOESM6_ESM.xlsx-iPS_RBP_screen-gene

Genes (66): SRPRA SSR1 ORC6 ISY1-RAB43 SPCS3 ZC3H13 AARS1 SEC24A XRN1 CDT1 THAP4 POLR3H ERN1 ORAI2 RRP15 BYSL SEC61A1 HSPA9 PSMA1 DDX39B EIF2AK3 ZNF117 DERL2 GNA13 VMP1 NARS1 S100A11 GORASP2 SLC37A4 MAN2A2 RPL3 WDR43 DARS1 UPF1 PSMD4 RPS9 HARS1 RPN1 PHB2 XBP1 SMG5 TRIM21 SEL1L STT3A MBTPS2 UPF2 KLHDC10 PSMB5 EEF2 GPR27 NUF2 SYVN1 TTN SPCS2 PLAGL2 RPS20 NFYC PREB SLC35B1 PHTF2 SEC61B DUS3L PPP1R15A ZNF830 HSPA5 PPWD1
Column: 41467_2025_67633_MOESM3_ESM.xlsx-validation-Tg-1_8_24h-gene-2_y

Genes (1341): TRMT6 C1QBP PPP2R1A DUSP11 ZC3H4 ACO1 NUDT21 NOP56 LSM3 HEXIM2 DHX9 TRMU METTL14 DROSHA U2AF1L4 BZW2 BCDIN3D SNRPC TRMT2A NOVA1 POLR2H THUMPD3 WDR3 RTCA ZC3H6 CAPRIN2 FUBP3 KDM1A ZC3H12C KYAT3 REXO2 ANKRD17 RANBP17 CMTR2 UBAP2 GTF2F2 DDX31 ZNF385A AIMP1 GPATCH1 EBNA1BP2 CARHSP1 ELAVL3 TRA2B TRMT112 PABPN1 UNKL ZC3H7A ANAPC10 RBFOX1 HNRNPUL2 NOL9 GYS1 PRPF31 AFF1 ARMC6 SRSF7 PTBP3 CMTR1 CPSF2 DDX27 GNL2 AUH UBA1 RNH1 PPP4R2 SNRPG MVP PUS7 HNRNPLL DNAJC17 GNL3L ZC3H7B TRMT61B METTL5 SMNDC1 ETF1 DDX3X FTSJ1 POLR1E COIL ZC3H15 CTIF CPEB2 RPP25 CPSF6 EIF5B DDX55 PPIG SMU1 URM1 PARP1 DNMT3B IPO9 ANKHD1 NOLC1 SNRNP40 RBM26 NPM3 MAP4 CIRBP XPO5 C14orf119 SMG7 ABCE1 CPSF1 CSTF2T UTP23 LUC7L CHTOP KHSRP SREK1IP1 BUD13 DKC1 GEMIN8 SON SBDS PAPOLG GABBR2 NOL11 SRRM2 FRG1 PRPF38B MTIF2 PRPF18 INTS10 RBPMS2 DDX19B GSPT2 PUS3 ZC3H18 ISY1-RAB43 AEN EIF1B EXOSC1 PCF11 PRMT5 SKIC2 RBMXL1 SURF6 CDK13 SAFB GCFC2 HNRNPC ENOX2 SNW1 API5 MRPL49 ZC3H3 ZNHIT6 RAVER1 FASTKD3 NUDT16L1 PARN CRNKL1 ZNFX1 INTS4 INTS5 PTRH2 GEMIN7 SPEN SRA1 LRRFIP2 PSMA6 YIPF7 CPEB3 HNRNPDL SUPT6H YJU2B BOP1 TSR2 KHDRBS2 APLP2 BCAS2 ZGPAT COG5 JMJD6 PURB PCBP3 PNRC2 THOC1 EIF3H MSI1 DHX8 NXT2 TXNL4A HEXIM1 LRRFIP1 EIF2B3 SRSF9 POLRMT PRCC DHX16 PSPC1 RBM4 RALYL SMAD3 POLR2C EMG1 AFF3 WDR77 ELAVL1 GPHN PTGES3L MUTYH TRMT2B TEFM TUFM RPS26 ZFR AGO1 ATP2B1 RBM24 EXOSC5 DZIP3 FMC1-LUC7L2 SMAD7 KHDRBS3 RNASEH2A TSR1 SECISBP2L DDX19A ECD GTF3A LUC7L2 TENT4B SF3A1 GTF2F1 PPWD1 HELZ2 QKI ENDOG RRAGC ZC3H12B HNRNPA2B1 CLASRP TAF9 NOP58 SYMPK LIN28B DDX28 BYSL GRWD1 LSM14A MTFMT CDC5L CDK12 GTPBP10 TSEN34 RBM6 DENR MEX3D AARS1 DDX46 NSA2 THOC7 MCTS1 PTBP1 TRMT61A METTL2B XPO1 LUC7L3 INTS1 DCP1B DEK PRR3 SNUPN TSN EIF3D TRIT1 MIF4GD YTHDF2 RPUSD2 EIF4G1 NTNG1 PPIE ZNF239 NOB1 NFX1 ALKBH8 EIF1AD NUFIP1 SMG6 POLR1G PPARGC1A ESYT1 TIPARP ZBTB7A HTATSF1 EIF2A DUS4L PNN SRSF10 DDX51 ARL6IP4 TFB2M SART1 ZC3H14 MOV10 SF3B3 RNPC3 MAEL LARP1B SLBP THUMPD1 RAMAC METTL16 PPIL3 CPEB1 EIF2AK2 STAU1 TRNAU1AP TUT1 CFAP68 NCBP1 DHX30 GPATCH8 HNRNPAB SFPQ ABCB9 SETX MAK16 EIF2AK3 IPO8 TRMT1 PATL1 TUT4 RBMS3 METTL3 DDX18 PRMT7 AKAP1 NARS2 ANKHD1-EIF4EBP3 RRBP1 GFM1 G3BP2 UTP18 GEMIN2 SRP54 DIS3L2 DNTTIP2 FDXACB1 METTL4 ELAC2 FASTK PABPC3 ELAC1 SUB1 EIF4H CARS1 DUS2 SUZ12 RBM17 ESS2 NUP42 FUBP1 RRP1B RPUSD3 FARS2 CELF3 APEX1 DAB1 SCAF4 MAPK9 PHF5A SMG5 WARS2 DCP2 GRIK2 PIH1D1 RBMX2 EPB41L3 KHDC1L WDR43 LSM1 PTGES3 ASH1L PRIM1 SCAF1 FAM120C CLK2 SNRPN PDCD4 ALYREF CSTF3 RBM41 PTRH1 FTO TYW2 POLR2E NARS1 SAFB2 ZNF622 TRUB1 NELFE METTL1 CNP IARS2 HNRNPU EFTUD2 IGF2BP1 AKAP17A GLE1 RBM12 NUTM1 NOC3L IGF2BP3 YTHDF1 USP49 C1D NOL10 LRRC47 LSM14B TCOF1 DDX54 RAE1 ZNF326 HARS1 PRX ABCF1 NOL3 UTP3 CCAR2 NUP153 CLASP1 CNOT7 ZFP36L2 SART3 TGS1 MKRN1 SMAD2 SRSF12 RC3H1 ELAVL4 NIP7 GABRG2 SNRNP48 TBL3 RBM42 AARS2 PURA DDX49 NUP98 SNRPE REST RBM4B KCNMA1 ZCCHC3 CWF19L1 SNRNP70 G3BP1 PDCD7 RPP38 C1orf122 HNRNPM MTREX RP9 GAR1 PRDX6 TYW3 FARSA WBP11 SIRAL1 YTHDF3 TFAM RNASEH2C GUF1 PNPT1 ANGEL1 GAPDH SRRM3 PLCB4 HEATR1 NGDN BICC1 SECISBP2 AGFG1 IK EIF4ENIF1 POLR2I PARS2 PRPF4 RNPS1 MTHFSD UBOX5 CCNT1 DNMT1 R3HDM2 EIF4B SND1 LSM2 MRTO4 FMR1 ISY1 EIF3M DHX57 ELAVL2 DYNC1H1 PUM1 SLC38A2 FTSJ3 NAA38 MARS2 SRRM1 TRIOBP PUS1 CDK9 MYEF2 TNPO1 PUSL1 KCNQ2 PA2G4 HABP4 FAM120A CELF2 PAIP2B DHX32 FYTTD1 CWC15 DUS1L ZCCHC9 POLR2F MFAP1 PRPF3 GRIN2B UCHL5 EIF3G PABPC4 WDR46 MPHOSPH10 BAZ2A EEF1A2 SMN2 RARS2 TRIM25 ATP5MF-PTCD1 PRPF40A MSL3 ZNF768 EIF4G3 RBM12B CPNE1 UPF3B ERI2 UPF2 GTPBP1 SNRPD3 EIF3C SGSM2 HNRNPH3 AHNAK CLK1 TRMT11 DCPS SHQ1 TSEN15 SFSWAP NOL12 SRSF8 DBR1 EPB41 EIF2B2 INTS2 LARP4B CCNT2 EIF2B5 EEF1G ASCC1 TRMT13 CCDC157 NAT10 CTNNBL1 LARP4 NOVA2 NOL7 SRP68 CADM3 ABT1 TMBIM6 UPF1 EXOSC7 PUM2 RBM7 BRCA1 PABPC1L2B VARS1 POP1 NOP9 NANOS1 PCBP1 SF3B5 ATXN2 MAPK4 DAP3 LONP1 PRPF19 QRSL1 CLNS1A CANX RBM19 PPIH DCAF13 PPIL6 CENPL DHX40 RBM15 RBFOX3 DHX33 RNMT THOC3 GFM2 TYW1 FUS PAIP2 MEX3C SRP19 EIF3A CNOT6L SNRNP27 ENOX1 WDR33 SARNP CCDC86 MSI2 EEFSEC EIF3B SREK1 RBM14-RBM4 WDR83 MBNL2 MATR3 GSPT1 THUMPD2 SNRPD1 APTX RPP30 AGO4 DDX50 RBM5 THOC5 RARS1 MTIF3 RBM14 HINT3 SIDT2 RPUSD4 EIF2D RBBP6 VARS2 PLRG1 EZH2 MEPCE URB2 TSEN2 ZNF638 PABPC1 TSFM ZC3H11A HNRNPA3 SPATS2L RTCB SRRM4 SF3A2 BARD1 COG8 SRP9 EIF4E3 PTCD3 ZBED6 ZNF579 RBFOX2 USB1 PTCD1 SRPK2 TENT4A RPF1 SUPT5H RALY TSLIG1 NPM1 NSUN6 PPAN YBX1 USP4 DDX52 NOL6 NOP2 IPO7 RBM34 TRUB2 THG1L PAIP1 CPSF7 EIF2S1 JAKMIP1 GNL1 U2SURP RANBP6 POLDIP3 RBM22 BAZ2B CTU2 CTU1 CWC25 THOC2 CNOT8 GATC INTS3 EXOSC4 RO60 CACTIN TERF2IP EPB41L2 STAU2 CWC27 SRFBP1 EIF4A1 EIF2S3 PSIP1 EXOSC6 ZCRB1 AZGP1 FASTKD1 SCNM1 DDX41 EIF2AK1 CDK5RAP1 PUF60 TRMT1L XPOT UTP6 BUD31 MPHOSPH6 DDX21 BACC1 KARS1 CAPRIN1 EIF3I SNRPA DDX5 UBTF DDX25 SAMD4B HNRNPH2 CSTF2 PHAX RBM20 PPIL4 DHX35 HILPDA DDX6 TRDMT1 POP5 PTRHD1 WDR5 ZCCHC2 DNAJC21 EXO1 CLK4 RPF2 PRKRIP1 TENT5A SKIC8 SNURF SLC25A32 PDCD11 SRSF6 PRPF38A RNASEH2B CSTF1 POP7 RIOK1 PPRC1 DDX56 CSDE1 ZMAT5 CLP1 PRPF40B KIN CWC22 RAVER2 TARS2 EPRS1 NEO1 LSM11 RBM48 EIF4A3 DYNLL1 DGCR8 TENT2 EWSR1 PIWIL2 RIOK2 PPAN-P2RY11 ERI3 YARS2 DIMT1 PTCD2 ADARB2 RNGTT AFF4 SMAD4 HELZ CNOT3 IVNS1ABP ERI1 BZW1 EIF5A2 SUGP1 PRPF39 YARS1 ZMAT2 SRSF11 EED METTL25B SLTM PPIL1 AGO3 INTS12 PRDX1 UNK CDH2 ADARB1 UTP15 PPP1R13L INTS9 CNOT11 CNOT2 CELF4 KCNJ6 LCMT2 CWF19L2 EEF2 UTP14C PNO1 DZIP1 R3HCC1 SRP14 ZC3HC1 SMG8 ATXN1 DDX10 ILF3 SNIP1 ILF2 LAS1L CCDC59 AFF2 RIGI EIF3E HNRNPA1 ADAR RPP25L GTPBP3 PEG10 SARS2 TRMT10C LRPPRC TXNL4B SRBD1 SAMD4A HDLBP RBM11 RUVBL2 EXOSC2 ZFR2 SWT1 MEX3A TRMT5 GEMIN5 KRR1 TFB1M RBM10 CPSF3 ZC3H13 PLD6 REXO4 RAN ZRANB2 CASC3 POLR3K IPO13 RNF113A EDC3 TOE1 FCF1 NUFIP2 EIF3J ZNF598 EIF4G2 CPEB4 IPO11 ESF1 PPP1R9B RBMS2 SLU7 POLR2A PRPF8 GPKOW NHP2 CRYZ TRMT10A TNPO2 TRA2A EXOSC3 SRSF2 RBM38 RBM23 XPO7 GTPBP4 SMAD5 PPP2CA TRIM21 SLC4A1AP TDRD6 IPO5 TST GEMIN6 POLR2L SLIRP DHX34 IMP4 AQR RBM8A TNRC6B ISG20 SUPT4H1 TRIM71 DDX23 RIOK3 NSUN2 NKRF HSPA8 UTP20 AIMP2 LARP6 ZC3H10 SRP72 PHRF1 NOP10 EXOG NCBP2 TSNAX YTHDC2 DUS3L TNPO3 SNRNP200 RBM25 R3HDM1 ADAT2 TIA1 CD2BP2 TPR NANOS3 EEF1D STRBP YBX3 NOA1 CADM1 NXT1 LARP1 RPP14 URB1 PTGES3L-AARSD1 TUT7 ALKBH1 IPO4 PCBP2 SMAD9 PRKRA TRMT44 SAMHD1 DARS2 TTF2 EEF2K WDR36 CLSTN1 REPIN1 IGHMBP2 USP39 DIS3L ZNF473 TARS1 CNOT1 HNRNPA0 TDRD7 UBAP2L ABHD14B IWS1 GRSF1 KHNYN HSPA1A DDX1 NXF1 LSM6 CELF1 CLK3 ZFYVE19 RBM33 DRG2 ARB2A RNASEH1 ZC3HAV1L RBM18 ZNF106 TRNT1 FAU SMG9 IREB2 CNOT6 DDX20 PAN3 DDX59 MTO1 ITGA1 DDX39A RBM45 SRSF5 SRSF4 LARS2 PRPF6 HNRNPA1L2 EEF1B2 NSUN3 PPARGC1B TDRD3 HIGD2A SAP18 EEF1E1 PQBP1 IGF2BP2 FAM120B RNASET2 GRIN1 CHERP RAP1GAP TARBP1 EIF3K CPSF4 PRKCZ SNRPB2 SPATS2 POLR2B HNRNPUL1 SF3B1 RBMS1 TNRC6C EIF3CL RCL1 PURG TARS3 RBM28 AGO2 ISG20L2 NONO DIS3 EIF1AX FASTKD2 U2AF2 SUGP2 SCAF11 SETD7 LARP7 HNRNPK FXR2 ADAT1 POLR2J3 ZC3H8 BMS1 INTS7 MTPAP CEBPZ SMN1 ERN1 PABPC1L2A NUCLEOLIN GEMIN4 RSRC1 RTF1 CASK SUPV3L1 WARS1 DHX15 ZNF346 DXO DHX29 NAF1 CNOT10 NUTF2 WBP4 RUVBL1 PINX1 XAB2 CCAR1 EFNA5 DNAJC8 NOP16 PELO POLR2K CSDC2 ZCCHC17 ALKBH5 MTG1 SETD1B SNRNP25 PSTK SF3A3 EIF2S2 AGRN REXO1 FARSB SEPSECS DHX38 GNL3 ATXN1L ANGEL2 ZFP36L1 EXOSC10 TRPT1 PDE12 ZCCHC14 SNRPF DHX36 CDC40 THRAP3 ACIN1 PAPOLA NOM1 HNRNPR EIF5A METTL2A DDX42 NUDT16 IMP3 ZC3HAV1 SNRPB AHNAK2 RAD17 LSG1 MAZ CNOT4 DRG1 PTBP2 USP10 EIF4A2 UTP14A INTS8 UPF3A NSUN5 RBM47 ENDOV POLR2D CNBP SNRPD2 SETD1A YRDC THAP2 MRRF TRMT10B ZCCHC7 FASTKD5 EIF2B1 RPP40 DYRK1A RPS13 ZNF747 DDX24 EIF2B4 MEX3B EARS2 RC3H2 RNASEK ZNF830 PPP1R8 SLC38A6 SF1 UPK3BL1 METTL25 AKAP8L SSU72 MRM1 KAT8 PPP1R10 PIK3R1 EEF1A1 YTHDC1 PRORP MBNL1 PABPC5 SF3B4 DDX4 EIF3L EIF2AK4 ANK3 RBMX EIF4E2 SRPK1 NOL8 RANBP2 IFIT5 TOP1 CARS2 UBL5 TNRC6A CELF5 TDRKH KHDC1 EXOSC8 SRRT NMD3 SYF2 ERAL1 TSLIG3B MTRF1 DDX17 RPP21 PRP4K KPNB1 TARDBP TCERG1 BCLAF1 TYW5 MAGOHB ALG11 QTRT1 XPO4 DCP1A TFIP11 MAGOH SOX7 TSR3 N4BP1 HBS1L DNAAF2 PARK7 TSEN54 XRCC6 ATP5MF SERBP1 SYNCRIP EIF5 R3HCC1L LSM10 EIF6 RRS1 MTRF1L AAR2 PRKDC LSM5 POLR2G BRIX1 XRN1 SF3B2 STRAP RBM39 ATXN2L UHMK1 FIP1L1 PIN4 EIF1AY LARS1 AKAP8 EXOSC9 NCDN SNRPA1 ZCCHC8 ZMAT3 NPM2 WRAP53 PUS7L EIF1 HNRNPL LSM4 DAZAP1 ANAPC16 NSRP1 GPATCH4 SMG1 RBPMS HARS2 SRSF1 MKRN2 HNRNPD FASTKD4 SMAD1 POP4 AARSD1 HENMT1 RPUSD1 SSB HNRNPF MECP2 LSM7 WDR12 TIAL1 STX2 PCBP4 TSLIG3C DDX39B DDX3Y PAN2 PSMA1 RBM15B ZFC3H1 NYNRIN KHDRBS1 CARF RBM3 NOC4L INTS6 WTAP SNRNP35 DARS1 XPO6 RBM27 TAF15 FBL DHX37 CALR ZRSR2 HNRNPH1 CAMK2G WDR4 FBXO17 FXR1 NOC2L SCAF8 IARS1 SRSF3 EPB41L1 TSLIG3A NOP14 GTPBP2 DALRD3 DICER1 XRN2 TARBP2 EIF4E NSUN4 HSPA1B
Column: 41467_2025_67633_MOESM5_ESM.xlsx-RBP_library-gene

Paper: PMC12830819
